Paper: PMC10702226
Source: Rummagene, which extracts columns of genes from supplementary tables. Genes are given as human symbols even where the study used another organism, and not in the table's order.

Column: fnmol-16-1290556.nxml--Gene_symbol
Caption: were consistently up-regulated in comparison to 31 consistently down-regulated genes by SPARC in HBVSMCs (**Table 1**)  The 40 differential genes associated with mitochondrial dysfunction between SPARC treatment and controlTIMM9SLC25A20PRIMPOLNDUFB3FLCNFHITDNA2ZDHHC6SREBF1STK24HK2BCKDHBMRPL49TIMM8APDE12TRMT5CPT2FASTKD1SNAI1HSP90AA1AENVPS35SLC22A4RAB38GRPEL2VDAC2MCL1GATCALDH9A1SAE1SLC25A36TOMM40PYCR1MRPS11GRPEL1BIDMTCH2TOP3ADHX30ATG13
Genes (40): FLCN PRIMPOL ATG13 VDAC2 HK2 VPS35 GATC TOMM40 SLC22A4 MTCH2 TRMT5 BID SREBF1 AEN ALDH9A1 SAE1 GRPEL1 TIMM8A SLC25A20 GRPEL2 FASTKD1 FHIT TOP3A RAB38 BCKDHB CPT2 PYCR1 MRPL49 SNAI1 PDE12 NDUFB3 STK24 SLC25A36 MRPS11 DHX30 HSP90AA1 TIMM9 ZDHHC6 MCL1 DNA2
